Paper: PMC4045866
Source: Rummagene, which extracts columns of genes from supplementary tables. Genes are given as human symbols even where the study used another organism, and not in the table's order.

Column: 1477-7827-12-44.nxml--Gene
Caption: mRNAs levels were examined in granulosa cells from pre-ovulatory follicles exposed in culture for **2**  Primers used for real-time PCR analysis and normalized Ct values in granulosa cellsACVR1ACVR2BTGFBR2CDKN2BCOL1A2COL3A1USF2IL6ITGB7TGFB1ID1ID2ACTBGAPDH
Genes (14): TGFBR2, USF2, ID2, ITGB7, TGFB1, ACVR1, ACTB, ID1, ACVR2B, CDKN2B, COL3A1, IL6, COL1A2, GAPDH
